Gene lists read by software from the paper's tables and supplementary files (Rummagene). Names were converted to human gene symbols, whatever the organism studied; row order is not kept.

Genes (87): HSPA5 RGS1 POLR1F SHOC1 MAPK6 SLC12A9 SYNJ2 MARK2 BATF3 PHLDA2 IKZF1 CCR7 ZC3H12A ZNF331 PHF23 MAPK14 RUNDC1 CDKN1A SMAP2 S1PR4 LRRC75A MFSD2A CLIC4 ITGAV ORAI3 CCRL2 GPX3 TMEM250 S100A8 LY9 IL1A SLAMF7 NCR3LG1 BEX1 GPR132 SFTPB IRAK2 SEMA6B SH3BP5L BTG3 MAMLD1 LAMB3 CD83 EGLN1 PHLDB1 PTGES SDC4 CCL20 LMO2 THAP11 OLR1 PANK2 PRR29 MMP14 IDO2 ACOD1 FAM220A EHD1 FRAT2 IL18 PPP2R5A LEKR1 IL23A NLRP3 SLC43A3 MAFF SERPINB2 SNTB2 LINGO3 ZNF267 TRAF4 NIPAL4 DOT1L FRAT1 PLAUR IL17RA TMEM102 CSF3 TRIP10 RALGDS SNAI1 LGMN HNRNPAB DDIT3 RAD23B GPR84 NNAT
Column: Table_4.XLSX-Supplementary_Table_4-Supplementary_Table_4_98_differentially_expressed_genes_in_different_stages_of_coronary_artery_disease_patients
Caption: 98 differentially expressed genes in different stages of coronary artery disease patients  Click here for additional data file

Genes (1540): MAOA ACOD1 SOCS4 MAFG LYPD3 NIPAL4 STARD7 TNFRSF13C DGAT1 PNRC2 TMEM203 CLK1 MYSM1 MCMBP BTG1 DNM2 CDCP1 RGS14 ALOX5AP RAB21 BMF HNRNPH1 TOR4A ZNF362 MEIS1 LAT AMZ1 DNAAF5 INKA2 PPBP IL13RA1 NUP58 RBM22 RASSF1 SAR1B ARFGAP3 POLR1F NRP2 BTBD19 IKZF5 MLYCD ENKUR SASH1 MMP24OS PACS1 FBXL16 TGFBR2 IL1A CPNE5 RNF40 FSTL3 TSPYL2 MBOAT7 PHACTR1 OLIG1 TOMM40L MPC1 ARID3A HEBP2 IRF4 HECA YWHAE AP5B1 FKBP2 KANSL2 RASGRP2 DOCK3 SLC19A2 ATP13A2 MEF2B TMEM91 WDR48 CAMTA1 RAB5A VIM PHLDB1 MYDGF CHP1 B3GNT7 EZH1 C6orf62 MKRN1 CABLES2 CEBPA ZNF770 SAMD8 TMEM100 SLC16A6 HSPA13 ANP32E EZH2 SLC39A8 CDC34 SHOC2 LENG9 ADM DUSP16 TSR3 CBFA2T3 R3HCC1L RIBC1 KRR1 AGFG1 PPIL6 CNOT9 PRXL2C USE1 EBP TFDP1 P2RY1 KAT6B CHTF8 ATP13A3 TNFRSF9 HNRNPAB HS3ST3B1 TRAPPC14 PRPF39 TCFL5 ILF2 GJB2 PRR29 ST14 CPTP RBMXL1 ZFX INPP4A PANK2 CKAP2L GRAMD2B GLA HERPUD1 LUC7L2 RNMT TNFAIP6 CDIPT UBE2N CDKN1A PIK3CD BCL10 PTTG1 CARD16 TGIF1 RAP2C LIPN SERINC1 HGH1 BCL7C ARHGAP21 SUB1 ENTPD3 SWAP70 LINGO3 TXNIP MCM6 EIF2S2 ASAH1 GPR153 MAP3K4 PTCRA F8A3 SLC11A2 BRAT1 SRSF6 MIDEAS BLOC1S4 ARHGEF40 MDFIC DRAM1 TRAF4 SNX9 RABL6 RAPGEF1 ARMH1 TRMO LRRC18 ODAPH SYNE4 TOP3B LEKR1 SFTPC RAB3IP MAP7D1 LRP12 DCP2 CUEDC1 COL18A1 PRPS1 CTDNEP1 PITPNA SETD5 TNF MAP2K1 TMEM38B KCNH4 DALRD3 DOCK4 BICD2 RIOK1 PROK2 SART1 ADGRB3 GPC2 AMPD3 PSMC6 ZBTB2 MAPK6 CAAP1 CHPT1 SRA1 LIAT1 CGNL1 CAMK1G MEI1 NFE2L2 ZXDC CCNL1 IL23A CD109 ZNF48 H2BC9 OTUD1 SLC25A32 GSTA2 ZNF343 BCLAF1P2 TLR6 MAP3K20 MORF4L2 STON2 ESD GPX3 TNFSF15 ATG4D TMED7 MADCAM1 IRAK3 IDO2 B4GALT1 RYBP DNAJB6 HMGXB4 VDR FRAT1 FICD SRSF9 LAMB3 ZSCAN5C CLPTM1L TIPARP BLZF1 PCID2 CEACAM6 CYBA ITGB8 SRSF11 SVIP ZBTB5 ELL2 TAX1BP1 PLEKHB2 RSRP1 SET VAC14 TMUB1 ZNF766 TAF6L RALGDS ZSWIM9 SLC1A3 DSE ZCCHC10 CFB EREG POLD4 ACSL3 GSTO1 PMAIP1 RGMA SERPINA11 TIFA AGAP5 CHORDC1 SLC16A3 FRMD7 ATPAF1 COXFA4L3 ADA SELP ZNF208 TXNL4B AEBP2 TMEM170A NENF NIT1 THAP11 HELB C2CD2L GBP1 SYNJ2 ZNF597 NEDD9 PARS2 ZNF608 SMYD4 DENND5A PARVB ABCC10 TMEM259 HP DCTN1 APBB1IP MS4A7 GHITM AMBP SMAD7 IVD DHRS3 GPR132 NBN FAM171B ICAM3 BARD1 SIN3B BOD1 MB21D2 HSP90B1 RHOH CRTAM RNF187 NT5DC3 WBP4 AK7 ADAMTS2 SUN2 SLC35G2 FRAT2 TNFRSF10C AKAP17A AK4 GK CNOT11 LTB4R2 CD58 NUP98 F2RL1 ZBTB10 CYLD THBS1 DYNLT3 ZC3H12C GTF3C6 GK5 TICRR MT2A CCNYL1 KCNE1 SLC30A7 MGAT4B TMCO6 ABI3 UBE2D4 TMEM272 HES4 GSPT1 PAQR4 TPRA1 CSGALNACT2 CAV1 RRS1 TRA2A HIVEP1 IL12B GPR183 IRF8 PLIN2 NFKBIB PSMA6 SFXN4 HMGCS1 CRLS1 PTGES EPG5 ALB ZNF697 TRMT11 BRSK2 MYO1F PKIG MRGBP TUG1 CCL4L2 ETV6 ADAMDEC1 AQP9 SPAG9 UBAP1 LTV1 PLA2G12A IVNS1ABP SYCE1L INTS15 PFKFB3 MAP2K4 RPS2 CLEC5A CENPU KLF6 B3GALT6 SUMO1 MAPKAP1 PPFIA4 XIAP NINJ1 MAP2K2 S1PR2 COQ10B ST3GAL1 SFMBT2 CFHR5 RBPJ ZNF688 IGFBP4 MARK2 NREP ZBTB43 UBTD2 LRP10 SDC4 IRF5 NOD1 CCDC61 EIF2AK1 APOBEC3A IMPA2 ADGRA2 SNAPC1 YRDC FAM3C ZNF132 TBK1 ING3 PTP4A2 FZD2 ETF1 EIF4E LRFN1 TAGLN ATP6V1B2 HK2 GPBP1 CLDN18 DIAPH2 ADIPOR2 ZNF501 TMEM129 SLC52A2 TRAF1 C2orf92 SAR1A PGM2L1 TMEM248 NETO2 H3C10 CHST2 NMNAT1 EDC4 SH3BGRL2 CYP4V2 NCR3LG1 RAB38 IL7 PLK2 ELOVL7 CDC42 RNF222 SGK3 ZFYVE16 TMEM250 MINDY1 RPS6KA3 SIPA1L1 MCTP1 GAS2L1 HAVCR2 SDC2 EIF4A3 ID3 EIF2AK3 PGAM5 NKX3-1 ZNF574 SNIP1 FFAR3 REL S100A8 ANKRD33B ZNF622 PDRG1 AGK CD80 CFAP47 CCDC157 CA13 GTF2E2 PLN POLR1C SHROOM1 BLOC1S3 ZNF75A H4C16 SYAP1 S1PR4 MYPOP SLC4A2 EHF ANKRD10 HAUS8 RNF19B BEX1 OR52A5 OLR1 BCLAF1 CD83 INO80D MAPK1IP1L IL15RA LRRC75A MBP DNAJB9 CREBL2 KHDC4 NCK2 PRDM1 FGD3 ITPKC GIMAP8 SNX11 GNG2 U2SURP F8A1 NOMO3 C11orf65 CLN8 RBM17 FLCN ADRB2 CASP7 STUB1 CXCL8 DBI CWC25 CMTM5 TRAF3IP2 NUCB2 ITGAV HRH1 DDIT3 PPP4R2 BBS4 SERPINB2 ERO1B SH2D4A TPM4 UCK1 UBE2V1 LACC1 PPP1R35 TMBIM6 KIAA2013 TNFRSF21 FAM8A1 SGPP2 CSF3 UNC93B1 CDH6 MIER1 LCOR ADNP2 SPARC FGF14 FBH1 CITED4 LMNTD2 CSNK2A2 CEBPB PPP1R15B TNIP3 RIMKLB IL2RA ABCA6 SPART EHMT2 JMJD6 ZNF165 ZNF285 IL17RA CC2D1A ZNF24 CHMP2B CCL4 C6orf47 DNTTIP2 AP1G1 EPHB3 HBA2 F3 UBE2M MTHFSD MECP2 FGB ZNF91 CDK17 CCNJL HNRNPC KMO RNF13 TNFSF4 GADD45G UPRT CXCL2 MMP14 RNF123 KLHL17 PICK1 TMCC3 CD82 SNX8 MAP3K8 LRRC25 LPXN PRKD2 USP24 ADAM28 SOD2 PGRMC1 MMP19 ISLR GABRB1 GINS2 CCDC144A SERF1B MRPS24 HBS1L HACD2 ZNF486 SHPRH ABCG1 RHEB TBC1D2 TAB2 SPDYE2 GADD45B CASP3 KBTBD2 C7 CA2 PELI1 SH3BP5L SERPINB8 RXFP2 FANCA ABCA1 SIAH2 ZDHHC1 ZNF277 RNF126 CYTH4 MIB2 ZNF599 RANBP10 HSDL1 SLC35F2 KCNMA1 RGS19 STK26 EZR BIRC3 PPP1R12C SPRTN R3HDM4 CLIC2 ZSWIM3 PLD1 ADAM19 RBM39 LIMS1 SART3 LOC102724594 C9orf72 PNPLA1 HES6 SLC61A1 YPEL5 GTPBP6 PRICKLE2 BATF3 SGMS1 CCDC174 PRPF3 FLOT2 MN1 ZNF267 FUT7 EI24 IQCE AGO2 CD69 SMPD1 ADAM17 RUNDC1 NAT1 PEX6 GLUL TRAF3 SFR1 ZNF350 UAP1L1 EFHD2 MOAP1 CCNT2 TBC1D10B OASL C11orf96 IFNGR2 PHLDA2 COIL EGFL6 P2RX4 ZBTB21 RPL18 SLC12A7 CHST11 CREM KCNH7 SAV1 SPIRE1 PPP6R3 ETS2 SYF2 NUS1 MRPL50 UBE2B ARHGAP30 PITPNM1 SNTB2 MSC SAAL1 PIP4K2A ICOSLG RANBP2 GNB2 SMIM3 TSPYL1 HSPA1A DNAAF1 PAN3 IL12A LMO2 TFRC TRMT44 PHLDB2 RAB32 FGFR1 SFXN5 BROX CLIC4 DENND4A CTSZ UFM1 RSRC2 FBXO33 SH2B2 TMEM102 MOBP GNAI2 DRD3 RBX1 CCDC107 AURKAIP1 EGLN1 SRPX2 ACSS1 SKIL TSG101 SRSF10 NBEAL2 MAPRE1 MSR1 HSPA5 ZDHHC7 RPL31 TRANK1 ADAD2 CDK1 SRI LAMTOR3 RETN REPIN1 STK11 CCDC82 RAPGEF2 CCM2 EYS SPECC1L TTLL11 RIT1 CCDC175 NRIP3 NXT2 EMP3 PREB NOCT RAB20 PLEK TLN1 ABTB2 FGD2 LPCAT1 IL1RN RAB1A CLTB LY9 HDGFL2 TYK2 IGSF6 PPIF DCAF12 ARL5B SERP1 DBP SLC35F3 GLRX5 NAPSA TEX261 PTPRE CD300E PHF5A HDGF NRAS MICOS10 SLC25A6 RLF DUSP10 GTPBP4 RNF168 CHD2 MSMO1 MPIG6B CAPZA1 PIGA CIROZ DUSP22 BHLHE40 SUSD5 WBP11 SNX18 EHBP1L1 DAW1 CAVIN2 EFHC2 CD226 SYT17 FAM234B SLC7A5 PNP BOP1 CDK5R1 TLR2 MAVS INHBB NEMP1 GSDME GIGYF1 FAM241A SOWAHD SLC12A9 IRAK2 F13A1 RILPL2 YWHAQ CLCN7 THUMPD2 TNFAIP3 GYPE NECAP1 ANO5 HOMEZ ZNF432 TMEM127 MRPL32 CCL3L3 ZC3H12A TNIP1 ACOT9 REXO4 MBLAC1 MT-ND4 EBPL PPP1R1B ORAI3 CCR7 PTBP2 SNX3 SENP5 POPDC2 CBLL1 KLF2 TRIM27 UAP1 CTTN SRSF5 ANKRD49 PUS10 GYPB SAMSN1 EHD1 EMC4 COL8A2 CCNQ SLC9A8 SNRNP70 MAPKAPK2 PINK1 OGFR TRIP10 ADAMTS20 CD44 MAP1LC3A RPAP2 VARS1 KCTD3 ATP6V1C1 KIFC3 SLC49A3 PPIL4 HJURP POU2F2 SLCO4A1 PLPP3 GNA12 HNRNPA3 HIF1A GPR84 CDKN2AIP ELF1 NELFA MSH6 FAM110A ZFP91 B3GNT4 PITPNC1 H3-3B NOAZFP HBP1 DCUN1D3 PABPN1 ZFP36L2 TRMT6 EDEM1 USP16 TRIM59 S1PR1 ACTA2 ATP5F1B SESTD1 NBPF19 TRIM33 AKAP8L CXorf65 NFKBID BTNL3 MAFF CHRM2 PHF23 PNRC1 YJU2 KCNQ1 ANKLE2 XRCC1 LPAR2 RGPD2 SSBP4 PCGF3 LSR TFPI PEX11G CCDC93 DENND11 FOSL1 CROCC2 INTS6 SLC25A13 ELK3 RRAGC SNAI1 SCML1 C19orf18 TGFBR1 CLSTN1 PDE4D KCTD17 TBL1XR1 CLEC4A ZEB2 TRIR FNIP2 RIPK2 ARPC4 IL6ST SPI1 CPT1A PLEKHF2 MEN1 SGPP1 RSU1 FAM131A TBC1D13 SENP8 DNAJC14 SHOC1 UNK WNT3 DNAJC8 CFAP43 MAP3K7CL HIC1 GRPEL1 LCP2 MRPL27 CASTOR2 MMP17 GBP3 TMEM185B SLC1A5 ZBTB7C PTPRA C8orf82 HABP4 SERPINB9 TRAF6 ACVR2A SEL1L YTHDF3 SELENOS HPS5 ARL14EP NFKBIA AMFR AKT3 SAA1 ANXA5 ATP6V1F TANK PLCB2 SMG9 ADCK2 GOLT1B TIMM17A RARA SLC41A2 TSGA10IP PPP1R3D RAPGEF6 RBM7 PKN1 RO60 SGPL1 RNF144B RGPD8 EDA ACSL5 OXSR1 SAC3D1 TMBIM4 RHOBTB2 ERMN BTG3 ABHD6 KBTBD8 ZCCHC14 UPF1 NNAT GEM NPC1 ST3GAL6 MRPS28 ATAD3A SLC30A4 RSPH1 CCNK FAM156B EIF5 IKZF1 RPL39 LGMN SCLY ZBTB1 SPIDR BEX3 CD40 NFKB1 MXD1 PSMB4 CMTM3 N4BP1 SLAMF7 POMP TREML1 SMAP2 IRGQ MAPK14 FAM177A1 TMEM252 ORAI1 ZMYND15 ZNF641 ST6GALNAC2 GBP2 ROBO1 RNPEP TNFSF14 SDF2L1 LDLR SMPDL3A ZNF696 CBR4 TRIB1 STK32C ANKFY1 OTX1 CCL3 TUBB1 SLX9 ANXA1 PABPC4 MFSD2A SERPINE1 FAM43A TP53INP2 CAMK1 SLC26A11 MAGT1 SURF1 MAPRE2 GABARAPL1 RPL19 ODC1 FLI1 ZNF746 PALS1 IRAG1 SEMA4B PYGO2 INHBA LYSMD3 SREK1 ZNF263 SPAG5 SUCLA2 NEDD4L SLC2A12 RABL3 C19orf12 CBX7 LYPD8 EML4 KYNU FLT1 RIN2 CXCL17 EPC2 DHRS11 CEP104 MREG TMEM229B PAX6 CLK4 NBDY SECTM1 IL1B CXCR1 CARS2 ARMC10 C1orf21 CAPN10 ZHX2 PRDM2 ARF4 CLEC2D EIF2A FAM78A FNDC3B ANGPTL6 RHOB ADCY9 TES GPCPD1 KCTD9 IRF2BP1 HPS6 BORCS7 GCSAM PPP1CB INCENP PNPLA8 CRLF2 IGF2 FNIP1 ARMC8 PIP4P1 GPRIN3 TIGD3 VMO1 GPR27 RASGEF1B PPP2R1B DNAJB11 DAZAP2 CEBPD CLASP2 CD48 MINDY3 ATP2A2 DUS1L SELENOK YAF2 NEBL IGF2R TYW5 BRAF SUSD6 FAM220A SEC22B PHOSPHO1 STX4 DHX36 IGFLR1 GPM6A PIBF1 PTGS2 CD9 SIPA1 DENND4C MYO15A PPP1R12B SCGB3A1 LENG8 PER2 CENPA FAF1 CDCA4 SRSF3 COX5A THUMPD3 RND1 PLAU ARID5B YPEL3 UBN1 SFTPB RNF166 RRN3 TTYH1 MYL5 RBM48 GRAP2 CBX6 CSNK1A1L ZNF366 QKI MARCKS ATAD3C LEMD2 TENT4A SDE2 TRAPPC12 SAP30BP IL18 COL6A2 MGLL MYH11 MACROD1 NLRP3 EAF1 PITPNB PEG3 DNAJC3 CYRIA AP1S3 ENO1 N4BP2 MPHOSPH6 IQCH RAB8B ZNF331 SLC7A1 RUBCN MIS12 TTLL12 NDUFB1 TVP23B DNAJB4 STARD4 ZFPM2 PHLDA3 TTL FCAR RAB2B SLC25A34 UBR4 SIGLEC16 TADA2A GMFB PELI3 CD74 CPT2 COL25A1 CCDC88C SIRT1 B4GALT5 KDM6B LRRC8D LYL1 RIPK4 CCRL2 CEP57 TMEM268 GORAB GTF2IRD2B ARMH2 TRIM65 CCDC88B NBPF10 IER5 APAF1 SLC24A1 IST1 PTPN12 PTGES2 GLP2R INPP5B CRP RNF212B RPL36AL FEM1C RDX TSC22D1 TIMM10B ABL2 AIP RNF139 CTSL IL6 PTPN9 E2F7 TBC1D20 B3GNT8 LARP7 STRN3 CD55 DHRS13 MAMLD1 ALCAM WIPF2 EDN1 KMT5A PLEKHG3 RGS1 RUNX1T1 HIVEP2 NAF1 PPTC7 KANK1 ZBTB22 KCNK13 TET1 MANF ANKRD12 TYROBP YTHDC1 RLIM AKR1C8 AMBN SLC37A2 ARL8B PTPN18 E2F4 MTF1 RAD23B C1orf122 MED13 MAGEF1 SCN1B UQCC6 CCL5 BIRC2 SPHK1 PDIA3 AZIN1 ZNF706 CDKN2D IL36G PAQR8 TAGAP GLI4 CFAP69 UBA6 TNFRSF18 SEPHS2 WNT5B EIF2S3 DNAJA4 USP47 NRXN1 HFE TMEM41B ALG2 RWDD3 ARMC7 TERF2 TCEA2 BID DCP1A SLC50A1 TIMP2 CTDP1 TSPYL5 C1orf198 GSTM3 CXCL3 SRM ADAMTS13 LRRC32 H4C8 MCM3AP RIMBP3 L2HGDH RNF31 PABIR1 PLAUR PPP2R5A PSME4 NFAT5 MMP13 INTS3 COPRS CXCL16 CCL20 PSMD5 CHRD ZNF468 RNF103 MIMS2 USF3 BZW1 SDCBP MED14 SEMA6B DOT1L NXT1 ACSL1 GNG11 SPAG1 EPM2AIP1 STIM2 OSER1 TNFAIP8 PDCD4 IL1R1 MYLIP CXCR2 INSIG1 DDHD1 PRKCH ATP2B1 INO80C GPX7 TRIM36 PMEPA1 SLC43A3 COX6A1 SMARCD3 BRPF3 PRG2 IPO5 UBE2S HRAS NSMCE3 KCNJ2 PSMA3 ETV3 MSANTD3 TRIM8 PDE4B YWHAH IKBIP FASTK ZNF224 LMCD1 COP1 ARL6IP1 SNW1 BFSP1 RTN1 DERL2 RIPOR3 LRCH4 RAP1B CLU PARP2 B2M RILP STAT4 IRAK1 ZNFX1 PPP1R17 PLSCR1 SRGN RB1CC1 PSEN1 OSBP SPRY3 RCC1L CDK7 R3HDM2 OAF SLC10A3 ATL2 RPS7 SLC39A9 PSMD11 LPIN1 ARL4C ARHGAP27 ARHGAP45 SEC24A GPATCH2L SIN3A PCNP
Column: Table_3.XLSX-Supplementary_Table_3-Supplementary_Table_3_2028_differentially_expressed_genes_between_AMI_and_NCA
Caption: identified to be regulated consistently, which included 65 up regulated and 33 down regulated (**Supplementary Table 3**)  2,028 differentially expressed genes between AMI and NCA  Click here for additional data file

Genes (147): NR4A1 IER3 SLC2A6 PEG10 PTGES OLR1 ZNF331 RAB3B AGAP3 NCR3LG1 CHGB SEMA6B IL17RA LMNA GATAD1 CCL20 POLR1F IDO2 SCG5 RGS1 ENO2 TRAF4 PBX4 OBSCN COL1A1 PHLDA2 STRN PTPN23 NIPAL4 DHCR7 DOT1L ZNF264 PANK2 ATAD5 S100A8 SLC17A9 IL18 FSHB RUNDC1 FAM220A LRRC75A ICAM1 NR4A2 PPP2R5A NSG1 DDIT3 KLHL21 CCDC24 IRAK2 ASPHD2 HSPA5 TAF1C MAPK6 TMEM250 BATF3 UCHL1 RARG SLC43A3 ZC3H12A IL23A ZNF516 MARK2 MMP14 NNAT CLIC4 SLC38A12 VSTM1 CD83 STXBP5 SNAI1 BTG3 ORAI3 PLAUR MBTD1 CLCF1 DUSP4 GPR132 SERTAD1 REPS2 ZNF267 LY9 RALGDS LGMN LEKR1 DKK3 EPHB2 CAVIN3 ADRB1 SFTPB ZNF385A IKZF1 LINGO3 ECM1 PTEN SHOC1 CDIP1 PPP1R15A SNTB2 C3orf62 BEX1 FRAT1 MAFF MFSD2A CTBP2 RAD23B HIP1 ACOD1 TRIP10 IL1A CCR7 THAP11 ITGAV CSF3 GPR84 SMAP2 HNRNPAB CCRL2 CDK13 MANSC1 HMGA1 SH3BP5L PRR29 XPO6 ARMCX1 TMEM102 CCL2 FRAT2 GPX3 EGLN1 PHLDB1 MAMLD1 S1PR4 SERPINB2 SYNJ2 LAMB3 MAPK14 SYNGR3 NLRP3 CDKN1A CRIP2 SLAMF7 TICAM1 SDC4 PHF23 EHD1 LMO2 SLC12A9
Column: Table_2.XLSX-supplementary_table_2-Supplementary_Table_2_169_differentially_expressed_genesbetween_ICL_and_NCA
Caption: identified 2,028 DEGs consisting of 1,187 up-regulated and 841 down-regulated in the AMI group (**Supplementary Table 2**)  169 differentially expressed genes between ICL and NCA  Click here for additional data file

Paper: PMC7990797
